Gene lists read by software from the paper's tables and supplementary files (Rummagene). Names were converted to human gene symbols, whatever the organism studied; row order is not kept.

Genes (52): ACTB, ACTN4, APOC3, AZU1, BST1, CACNA2D1, CFL1, CNN2, CST6, DEFA1, DSC1, EEF1A2, ENPP2, ERP44, FGA, FLNA, FTL, GOLGA8B, GP1BA, GP5, HRG, IFT172, LAMP1, LAMP2, LCN2, LEKR1, LTBP1, MMP9, MSN, MYOF, PARVB, PCDH18, PFN1, PLG, POTEJ, PPBP, RARRES2, RBBP4, SLC3A2, SPARC, SPP2, TAGLN2, TGFB1, THBS1, TIE1, TMSB4X, TNC, TPM3, TPM4, TREML1, TXN, VASP
Column: JCLA-36-e24133-s001.docx-1-Gene_Name
Caption: 1C,F. Specific information about differentially expressed proteins in different groups is shown in Tables **S1–S3**  App S1  Click here for additional data file

Genes (13): C9, FGA, FMOD, FTL, GP5, IGFBP5, LILRB5, MYOF, PCDH18, SAA1, SPP2, TMSB4X, TREML1
Column: JCLA-36-e24133-s001.docx-2-Gene_Name
Caption: 1C,F. Specific information about differentially expressed proteins in different groups is shown in Tables **S1–S3**  App S1  Click here for additional data file

Genes (9): CST6, IGFBP5, KHSRP, MPO, NRP2, PF4V1, POTEJ, PRG4, RYR3
Column: JCLA-36-e24133-s001.docx-3-Gene_Name
Caption: 1C,F. Specific information about differentially expressed proteins in different groups is shown in Tables **S1–S3**  App S1  Click here for additional data file

Paper: PMC8761432
